Paper: PMC6288499
Gene lists read by software from the paper's tables and supplementary files (Rummagene). Names were converted to human gene symbols, whatever the organism studied; row order is not kept.

Column: WJCC-6-869.nxml--Biomarker
Genes (5): APC BRAF KRAS PIK3CA TP53
